Gene lists read by software from the paper's tables and supplementary files (Rummagene). Names were converted to human gene symbols, whatever the organism studied; row order is not kept.

Genes (843): NCOA6, SCARA5, E2F4, SMURF1, GH1, ESPL1, ATM, F2RL1, B2M, IL4, GAD1, RGS11, C3, TRIM71, ANK3, EPHA7, HACD1, OLAH, PSMB11, CTSC, MAP3K9, PPP1R15A, MRC1, FJX1, F7, TSSK4, NUSAP1, DPYSL2, JMY, SPON2, FUT7, RPL28, TCTN3, TSPAN7, NKX6-1, APBB1, IFI16, PGAP1, POU3F2, UCK2, HAUS3, RPE65, YAP1, HSPA8, PSMD13, SLC7A14, CALHM1, C5, OR2C1, OR51I2, RNF8, PDXK, EXTL2, TM9SF2, SIAH1, PLA2G3, MED15, ALDH3A2, DLG3, KLRK1, MET, SLC22A25, OR8K1, RAB3GAP2, JAML, CAPN2, ENTPD2, PAM, POLR3H, CAMKV, MMAA, CDC26, SLITRK5, KMT2E, DDX18, MEGF10, SSTR3, ARK2C, SHH, TSPYL1, VEGFC, RAD18, WASHC2C, VEGFA, FGF10, LGALS3, MSH3, SLC9A3, ACE, OR1L8, STRA8, SOX10, COMMD3, TFRC, BCAR1, CC2D2A, MAPK10, FYCO1, PENK, PTTG1, NUMA1, NETO2, AKAP5, STRBP, KRTAP5-11, FOXD1, CIRBP, PSMF1, PGS1, GSTP1, PRKCD, PTGER4, RPL27, GREM1, TUBD1, P2RX7, PDGFB, DHFR2, CHRNB4, NR1H4, EFNA1, SLC30A10, RAC3, IGBP1, RNGTT, RAI1, OR5D18, CTTN, ATP11C, PSMB4, SYTL2, NDUFB5, HADHA, RORA, SCNN1A, CHI3L1, NET1, DROSHA, DLD, IL12RB1, ERCC5, PLCB1, SULF2, S100A6, LATS2, RXFP3, RDH13, HNF1B, KNDC1, PPP1CC, DMTN, PLA1A, TFB1M, PARP2, LASP1, LY96, AURKA, BCAP31, PDE6G, TIMP3, FOXH1, MAGOHB, CAPZA3, FUZ, SRGN, RPL3L, MAPK8IP1, TMEM37, ACTN4, PAXBP1, STK10, SPI1, SLIT2, TSPO, SYT5, VCPKMT, PLCG1, RYR2, NEDD4, NCKIPSD, ATXN2, GHRL, CCN2, RGS19, SPON1, RARB, IGF1R, TRPS1, KANK2, FANCD2, SLC8B1, ATP5PF, ATP6V0A4, ID1, UCP2, MICU1, PHGDH, CCDC62, ISL2, BID, LIMK1, IRAK3, TWF2, NUDT9, EEF1B2, CCL1, RPS9, FASLG, AXIN1, MAT1A, MEIS1, PFKL, ATRAID, P2RY6, FXYD2, PCDHB15, AP2M1, IL1B, HERC2, MAPRE1, LYN, UBE2W, PSD, SPINT3, FES, RAB11FIP5, CITED1, BMP10, MDH2, APC2, GCGR, IL6R, TRIM32, HDAC7, KCNMA1, CASP2, ZNF148, RAPGEF2, BRSK2, DENND6A, IL1RAPL1, HEY2, CHRM1, NPM2, ATG16L1, DRD4, SNW1, HSPB1, MED30, LIAS, SDCBP2, BMP6, NLGN2, PKD2, EIF2AK2, RPL41, SETD1A, MFN2, ANXA1, HCN1, CHRNG, NLRP11, OTX2, ARG1, GGTLC1, DYNLRB2, NRBP2, ISOC2, KIFAP3, SCN1A, CDK5, PTAFR, SEMA5A, ATF1, PNPT1, NFASC, OR1J4, XPA, TARBP2, PYGL, PINK1, ASAP2, CPT2, CLN5, NTMT1, CYP4F2, SLC25A39, MRPL11, PTPN22, ING2, MYOCD, PTPA, TRDN, UBE2A, CDC5L, SERPINF2, NLK, BUB1B, TSSK6, CASQ2, CRHR2, DNAJC3, PRKCB, DHH, CDK16, ASZ1, PSMB8, HDAC3, SLC46A2, SP3, OPRM1, SYPL2, C6orf89, PSMC1, PAM16, HOMER3, DLX1, SIL1, CALM3, LGALS9, IFNA21, SLC25A5, SLC5A9, PRG2, H4C2, DHFR, IPO5, GSTA3, NRG1, CATSPERZ, ACVRL1, APPBP2, FOXA1, RAB11FIP4, FANCG, SUPT6H, GABRB2, PPARD, ID2, HS6ST3, RBP4, EGF, REST, GPC1, THRB, GPR146, PIKFYVE, ALKBH1, TLR4, QRFPR, CNTN2, ADAMTS7, TBC1D3F, STRA6, TMOD4, NXT1, PLA2G4D, CRYGB, TNFRSF19, CP, EIF4A2, C1QTNF1, BSG, PRR4, ADIPOQ, OR52A1, CDKN2A, UBA52, HIF1A, AP1M1, PFKFB3, TNF, PIP5K1C, BBS4, NPPA, WDR62, FHOD1, SLC25A25, MARCO, WWP1, NCOR2, CTNND2, BRSK1, DUSP22, NMU, SNX8, SMAD2, FKTN, VIM, PTPRG, RPTOR, ERBIN, SLC22A3, ORM1, HTR1D, ARFGEF1, PRKCI, MELK, CCDC66, RPS10, ADCY6, HOXA7, MMRN1, TBC1D10B, GNA13, PAQR7, ADAM22, TRPC1, COX15, TSPAN33, MYO6, KIF20B, SUMO2, TCF7L2, EPHB1, COL1A1, NCR3, BRAF, GABARAPL2, ERBB3, GALNT17, TCAP, ESCO1, RYR1, BMP5, XBP1, CHERP, GPHA2, PGLYRP2, APOM, ELMO3, SKOR2, CCL4, ZFAND1, PCYT2, PRKAR1B, ATP1A3, KIF11, CRYGS, TRAPPC4, PADI6, PTPDC1, EGFR, ATP6V1G1, STC1, AP1G2, DRD2, HLA-DPA1, RXRG, SETD9, PPARGC1A, DCLRE1C, MYH2, PCLAF, RBMY1D, GSK3A, ICAM4, TGFBR1, COL5A3, GRIP1, SLC35H1, GRK5, RAD21, MATK, SPTBN1, HPCA, RAB27B, SLC18A2, PRKCZ, PSME4, TMEM102, NLE1, LDLRAD4, TBC1D30, KYNU, CYP11A1, KCNJ8, HMBS, FARP1, P2RY12, PCSK5, PERP, UQCC1, EFNB2, OR52A5, SLC34A1, DEFA3, UBE2NL, NFKB2, CHDH, MLANA, ANKRD28, SLC25A22, CACNB4, SYK, PTK6, SRP72, ANKRD27, MCOLN2, NDST1, LIF, PSMA3, H3C10, GPR171, IBTK, CTDP1, DYNC2LI1, NUP62, SCN8A, NEO1, PSMA5, CHP2, TRPC6, ALS2, RAPGEF3, IL20RB, LAMA3, SRF, AGRN, OR8D4, GALNTL5, DRD1, MEF2C, DKC1, TGM2, CSF1R, HSPA1L, ITGA2, ANGPTL4, FGF5, RXFP4, SLC7A11, RPGR, LCK, P2RY2, LBP, CACNG3, SLC16A2, U2AF2, EME2, ANXA2, CDH12, DEPDC7, KLF13, IL10, PHB2, CTNNA2, CHST3, CUL7, FOXP3, CISD2, MYO1B, PATZ1, SLC2A14, PPIA, SNF8, PTPN6, UNC13B, DAG1, UBB, ENDOV, DNMT3L, KIF24, GAL, VSNL1, SLC27A1, MTMR6, SREBF2, RUVBL2, PHF12, ADAMTSL2, FCN1, CAMK2B, FLRT2, BCL3, DMRT2, SEMA3A, CEP41, SCIN, GSTK1, SNRPD2, SSH3, MYBPC3, PFN4, PPP5C, UBC, HORMAD1, SERPINB8, SRPX2, RHBDD3, CDK5R1, ATL1, GSTM4, RAD9B, DACT1, CD81, OSR1, EZH1, TRERF1, SNX14, UNC50, RANGAP1, CTIF, CTNNB1, HOXD3, TNC, CTSV, MAPK14, PSMB5, ITCH, ADAMTS8, FAM13A, FKBP9, ENO3, OR13J1, CCDC40, SLC7A7, CALM2, BAG4, C1QC, DLGAP1, SMAD3, FTSJ1, PLCD1, RBM14, CDK18, E2F6, GPT2, RBFOX2, CREBBP, SLC25A29, OPA1, NLGN3, DCC, NANOS1, MDM4, CYP26C1, SLC2A2, APOC3, PATL1, SORCS3, PRAMEF8, VDR, RPS27A, CABP4, TPR, VTCN1, CAV1, ANGPTL3, UBR2, E4F1, CENPC, RPS15A, CAPN6, CCR1, MIB1, DHX16, CCND2, BDNF, SHISA5, MVB12B, TRPM2, SGF29, TLR5, CAMK2G, FGB, GPER1, PLXNC1, CDC20, FNBP1, ATP6V0C, INHBE, FADS1, TGFB1, PSMD3, EZH2, RPL23A, FAM20B, UTS2, GABRA6, EIF3H, RPS8, CDK2, CLN3, SLC44A5, TRAF2, BAAT, RBCK1, TRIM2, MPI, NCK1, H4C14, KCP, SNRNP200, RAB11B, DCK, ZW10, PAFAH1B1, HTT, RETSAT, RBBP5, MAPK3, PLAG1, SH3PXD2B, SPINK1, EDEM1, SFRP4, PRPF8, PPP4R1, NDUFC2, PRKAG2, DDX3X, MMP15, H3C7, PSEN1, RNASE12, RPL11, SELENOS, FOXJ1, RAC1, MED24, NPLOC4, POFUT3, STMN1, CDH16, CD55, FGFR2, TUBB, KRT15, FBLL1, ABCC1, LRRK2, CPAMD8, HJURP, FABP3, HMGB1, BCAS3, KLHL20, OAS1, LOC102724197, SEC24C, RPS2, H2AZ1, SLC25A32, LEP, SLCO1A2, PRKCA, MYL7, PLAT, RGS9BP, FBXW7, TNFAIP3, IFNA13, EIF2B2, OFD1, GP1BA, ELANE, ABL1, IFNL1, GSC, PDE4C, SCO1, SVIP, MYC, HOXA5, IL31RA, GATA2, FER, NUP43, AAK1, NUP155, HSD17B12, PRELP, GIPC1, PPM1G, KIRREL3, LAMC1, MKNK2, MYLIP, CDC37, PSMA7, SPTA1, CCNB1, PDK3, HELB, MYO1G, ZACN, AADAT, ITSN2, SLC44A4, LPIN2, PAX6, PDSS2, TMEM208, KDM6B, SLC5A5, DLL4, HARS1, SOD1, KISS1, MAP7D2, DHDDS, RCOR1, ANGPT4, SALL1, PCDHB12, EYA1, CTBP2, INS, PAPOLB, CEBPA, BANK1, HPGD, CCK, NKX3-1, SOST, OSM, DUSP28, USP17L2, EIF5A, GAS6, CALCOCO2, HVCN1, FN1, CYP2U1, LRRC4B, HSD17B4, RNF207, PKIG, SLC6A7, CHN1, FGFR4, CBS, REP15, SEMA5B, CDKN1B, CEMIP, PTPN11, MSH4, SLC18A1, PSMD7, KNSTRN, LRP8
Column: pone.0200003.s006.txt--Unnamed_186

Genes (827): FAAH2, NTN1, HADHA, RAP1GAP, PPARD, BAX, ZNF384, FMO3, MYO5B, CDC6, ACAA1, KCNJ4, PLPP4, TXNDC8, SLC2A3, SPATA31A7, IL1RAP, UBA52, MUL1, NDUFS8, CCL20, XPO5, KARS1, WBP11, SAMM50, SMURF1, RGS9, UPK2, PHLPP1, RPL22, PDGFA, MICAL1, IVNS1ABP, GRIA4, FHIT, PTPN11, CATSPER4, SCNN1A, C1GALT1, INVS, CDX4, DOCK2, VAC14, OPRPN, MSTN, GLRX2, CABYR, SLC8A1, NPRL2, MUC20, PIN4, CUBN, HELLS, FNDC5, ABCC1, CHAF1A, ODAD3, RAB8A, PTPRC, POP7, PFN2, CDC5L, RCOR3, NOTCH1, MYNN, PTPRR, CX3CL1, WNT11, WFDC1, KEAP1, STAP1, BCR, ENY2, AP1G1, ADAM17, IFNA8, CORO1A, NPFF, LPAR3, PKD1L3, PTGER4, EYA1, KIF18B, METTL21C, BRK1, RPS6KA5, NEUROD6, NTRK3, CHAT, ADCY1, MCM7, CARMIL1, POLR3G, NMUR1, BTRC, PDK4, CACNG3, TMEM178A, NEB, SCN4B, PSME2, CELF4, DNAJA3, BUD31, ATP6V0A2, NR4A3, ALOX15, ARHGEF4, TF, SP100, P2RX3, TCF7L2, SERPING1, IFT57, KCNB1, WNT7A, IRS1, ACSL1, SFR1, ADD1, PLK4, ITGA3, MYBPC1, NLK, C1GALT1C1, ETV1, BAIAP2, ABL1, SLC12A6, MCM10, SAE1, SATB1, MZF1, SLC9A4, GOLIM4, IFNAR1, PLG, INSR, ROBO4, CCL25, RRAGC, PIBF1, EPHB3, VAMP7, STC2, TMEM39A, DISP3, PPP1R3G, FOXN4, RAB9A, FBXW7, PRELID3A, MMRN1, LRRC7, DROSHA, ADCY5, TPPP, LRP1, GNG12, WNT8A, TNFSF12, VCP, DRD4, S100A12, OR10Q1, GALNT15, DMBT1, GABARAPL1, PXDNL, ACOT4, ABL2, APOA2, CCN6, PSMB4, VDR, RASGEF1A, WNT2, KLF1, PSMA3, RPS16, ZNF207, LEMD2, SRC, HHEX, ANXA1, ARL8A, TARBP2, SYNJ1, PIP5KL1, KL, DDX10, CEBPD, NUP58, ATP2A1, IKBKB, ADCYAP1, SRRM1, KBTBD3, THAP1, RNF40, ARHGAP4, NCBP1, HAUS1, ANXA5, PIK3CG, TNKS, GHR, TYK2, CARD14, PLSCR3, CEP290, GABBR2, POU5F1, HIPK3, NT5E, FGFR4, CTC1, TNFRSF19, TRIM11, INHBB, THBD, CLEC11A, P2RY2, CPNE1, NRG1, GTSE1, ARL5B, LZTS2, SOX4, DYNLT3, HADHB, IL24, PKD2, PGM2, TIPE2, PRKCQ, CUL7, NTSR1, RPS4X, INTU, HEY1, CAPN7, MBP, HSP90AA1, HIF1A, HUWE1, RORB, VMA21, YKT6, DLGAP5, CDC42EP1, RCC2, PLAUR, DEGS1, ZBED4, SFRP1, DENND2C, OR52R1, TAB3, CCKAR, SPTB, NDEL1, ACTC1, AKT2, CCL24, POFUT2, CAND1, RNF103, LDLRAP1, PHF21A, MEIS1, NPSR1, ESR2, BCL9, DLL1, MYOCD, RP1, CHRNA7, SLC22A1, NEGR1, ASCL1, IL6R, MET, ECM2, KCNAB2, F9, ANO6, PACSIN1, RIMS4, CHMP5, FLVCR1, IER5, RBM22, NPPA, INPP4B, TIGIT, EMC2, ATRX, SARDH, RYK, CDC42, TMED10, MAP4K1, MBD1, PTPN14, AP2A1, SLC16A14, KLF3, MRGPRX3, HLA-DQA1, ABCG2, KDM1A, POLE2, KRTAP5-8, OR5AS1, CHRD, HACD1, CHRM3, OR51B6, EVI5, KIF4A, PDGFRA, HOPX, MILR1, ANO1, ELL3, KCNE2, MTG1, NPR1, RPA2, KIF26A, KDM6A, CBX6, NEK9, PRPF3, F2RL2, NUP62CL, DUSP6, ABCA1, CCR4, POLR2L, SLC25A2, MED1, SCLT1, ASB8, TSHZ1, MRPS11, ARPP19, CD209, NGF, GALNTL5, PTEN, IMPA2, CD63, SRPX2, RASGRP1, NDUFS6, HMGB1, FSCN1, MMP12, CDK1, RFC3, BANF1, HES5, MAP4K3, GALNT17, TNXB, DUOX2, AP2S1, MEP1A, CHRNA3, EREG, SCT, PPP1R12A, CADM1, ANGPT1, UBC, TRPM5, FGFR1, KIFC1, SYT2, MMP9, HK1, SRF, GLRA2, ARF1, SEZ6, ATP5F1B, RC3H1, PTPRA, THUMPD1, GPR68, SPPL2C, MAP3K7, CRHR2, HLA-DPB1, CXCR5, RBPJ, SLC25A1, GCC2, CARMIL2, TOR1B, BSND, ACTA2, ADAMTS1, BUB1, GPLD1, NOS2, KAT2B, ZEB2, FGF2, SLC10A1, UBE2B, OR2W3, TRIM25, SRGAP3, VWF, FNBP1L, BRCA2, CACNA2D3, HELT, CARM1, CCDC141, WDR3, ZW10, TBL1X, XPO7, TXN2, SERPINA2, CTSV, GJA1, HSPA1A, CYFIP1, MTMR7, GCNT3, CCR2, LRP5, CACNG2, VLDLR, CIB1, PTK2, CACNG5, USO1, CDK5R2, PYDC1, MRPL42, ZNF430, OMD, MTERF3, FITM2, SYPL1, KCNQ2, ANAPC2, SELENOK, HBS1L, CAV1, CSNK2A1, FYN, RNF20, AVP, ACVRL1, RPLP1, RBPMS, BMP4, PIGZ, COMMD1, TAX1BP3, NDE1, MGAT4A, CENPE, PPARG, SLC17A7, LRP6, NFKBIA, IFI27, PNOC, PGAM2, MTOR, PSAPL1, RPL15, PHF2, KCNJ10, ABCA7, PSMD13, RUVBL2, H2BC21, SMC5, ADAMTS10, NME6, DUOX1, GATAD2A, APPL1, AKR1B1, SHTN1, SHH, ZP4, TLR4, UNC5D, SUMO1, GNA12, CRB2, ATP1B1, FOS, ATP5F1A, VAV2, SEPHS2, SF3B6, KCNK2, PROX1, MTHFS, NSF, CACNB2, PHOSPHO1, STK11, USE1, TRAPPC2, ZAP70, PHGDH, KCNA10, PTGDS, ATM, KAT2A, NEDD4, ZMYND15, ATP7B, HOMER1, EPB41L5, PHF20, CALR, NR1H4, AQP3, TRIM32, PARL, CNOT2, PARD6A, EED, BCL11B, AARS2, GTF2H4, AP2B1, DDB1, OGG1, PPP1CA, RPL36A, NDUFB8, KCNJ12, CHUK, NEUROD1, UNC119B, PLA2G2A, EEF2, ATF4, GRIN2C, HLA-DPA1, TOMM20, CNGB1, FEZF1, PROK1, SMARCB1, CISD1, S100A7, SLAMF1, NCAPG, CFD, SSPN, BRD7, ACOD1, TNP2, NDUFC2-KCTD14, PSMD4, AASDHPPT, EEF1A1, VPS37B, NFATC1, AHCTF1, NUP54, CD40LG, CHEK1, MC5R, UCN, CLDN8, SLC4A11, HDAC7, NUP85, SETX, TICAM1, MLEC, RAB7B, LMAN1, FGF17, TFAP2A, MDH2, SELENON, SERPINF1, ZNF85, TRMT112, MID1, CGNL1, BHLHE22, MTHFD1, PLXNB2, FA2H, GPHA2, MRPS31, SELP, IL6, COL15A1, ROBO2, DNAH1, SNIP1, SOS1, SIRT5, PRKAR2A, ANK2, GRIA3, OR4S1, PTPN2, BRSK1, CNTF, PJA2, RARB, RUNX1, HASPIN, PTGFR, SMARCA4, MLC1, SGK1, PYCARD, SCN2B, ECSCR, BMP7, ACOT8, HSPA5, MAP3K4, AARS1, GABRB3, DDX21, VEGFB, EXOC6, PAF1, KCNK10, MTM1, KCNS3, RAB3GAP1, AACS, DCT, ODAM, SLC25A13, CASC3, TBX2, UPB1, TNIK, UBXN1, CELSR1, AKR1C3, IRS4, SDS, NPPC, ADAM15, HAP1, HYAL2, NKX2-5, MAP7, ASTL, SULF2, SRR, CARD11, ABCG4, DAPK1, RPP30, ITGA2B, PCDH8, H3C1, CDCA5, DGKZ, C5, MIB1, AGT, TSG101, TNFRSF18, EZH2, OPTN, RBIS, CENPQ, IL2, EIF5B, LGSN, JAM3, ASXL1, TBX20, SALL2, KLF4, ASAP1, NUP107, EFNA5, CHD5, CXCL5, FZD7, DYSF, CSF1, CALM1, ID4, PHB2, GAP43, TSC1, TGFB2, CREBZF, RAB11A, EXT2, HLA-DRB5, ARMCX5-GPRASP2, S1PR1, RPL10, RPL30, SRP72, PAK3, CASP4, PIK3CB, CCDC102A, SLC25A10, OMP, MASTL, RBMX, PML, DHX36, NR4A2, TPR, PRKAG2, THOC7, CDA, VPS37A, YWHAH, ANKRD6, IQGAP1, FGF22, GRM4, PSMD14, IFNG, VPS4B, PEDS1, SRD5A2, UCHL1, LDLRAD4, GALNT18, GPM6B, KIF23, KRTAP8-1, BRSK2, WNT6, SYNDIG1, BST2, MSN, SHROOM3, SLC36A1, POLR1B, EFNB2, CTSS, APIP, LPIN2, NEURL1, STRC, IFIH1, PTCH1, ETV5, KCNIP2, DLG3, FAXDC2, SLC31A1, GPS1, SIAH2, HSPA8, NFYB, LIPC, IFT122, AGTR2, CEP162, MATR3, RNF8, FMR1, COL6A1, VILL, EML1, HTR2C, PEA15, IGL, HSD17B12, GUCY2C, HEY2, ARPC2, PRKG1, ARSH, HSP90B1, TRIM9, CLEC4E, NEK8, CAPG, MVP, VEGFA, DDIT3, NODAL, NR6A1, QRFP, MRPL4, PRKCE, ERBB2, GLRB, PABPC1, TP63, DPAGT1, SOD1, POC5, DDX39A, PINK1, PTPRM, PAFAH1B1, CRABP2, PMAIP1, RPS27A, SLC6A3, CHCHD6, CHAD, EIF4EBP2, AGL, EGF, EGLN2, NCOA6, EIF4A3
Column: pone.0200003.s006.txt--Unnamed_187

Genes (814): NUB1, GPAA1, CLDN11, ADAM30, GHSR, HIRA, EGFLAM, ITGAL, DCK, OR51M1, CXCL8, VPS36, AMELY, POLR3GL, PPP2R5B, PPP2R5C, DAGLA, DCLRE1C, ZYG11A, HIF1A, RNF114, LIMK1, TAOK2, NDUFA3, MITF, ATAT1, ANO6, GPAM, PELI2, NHERF4, TRIM5, EVPL, SRGAP2C, TEX11, AMELX, SLC11A2, GPSM1, KRT6A, KLK5, SYT7, B4GALT3, CIB1, HEXIM2, NFATC1, TNFRSF4, CENPU, C1GALT1, IL23A, GNA14, PIK3R6, KAT6A, TXNIP, SLC2A4, MTX1, CCL5, UBE3B, CLEC4D, HJURP, VCPIP1, NUP153, AHCY, ACTN2, PTF1A, CD9, NSDHL, SLIT2, DPH3, TERF1, SHH, DIRAS2, HGF, NCALD, ARPP19, INSL6, LRP8, DCTN4, ALX1, SYN1, NOLC1, NUP50, MYOT, THNSL2, FGF7, CCT6A, ACVR1C, KL, ZFYVE1, RAB14, PRLH, TRIAP1, LRP2, MELTF, PA2G4, SBSPON, CCNQ, SLC2A9, TSC1, CAPN10, CUL4A, PARVA, ENKUR, DNAI2, XIAP, CD244, ZFAND5, LAX1, DRD1, P3H1, ELK4, DTNBP1, CAV1, RIPK2, EZR, SLC9A7, DYNC1H1, ITGA3, PRMT7, CENPW, PPM1B, RBM3, SCAMP1, SEC24B, SLC43A1, ZBTB16, OMD, OBP2B, SSTR4, HLX, PCYT1B, DIXDC1, CDKN2D, TRIM67, VTCN1, PIGS, IFNA6, PTEN, KCNK13, ATP1A1, EPHA10, LCK, NKX2-3, LAT2, MCF2L2, CD4, NFS1, B9D1, ICMT, SCYL1, MTOR, DNAAF4, PLA2G1B, DAB2, MACF1, KALRN, SPARC, PPIF, ADCY1, GPR6, MBOAT1, CCL3, HAX1, CDHR2, MYH3, MINK1, KLHL41, HBA2, PICALM, IMMP1L, IFT43, LRRC4B, PIK3R1, EPHA2, KCNK10, NPTN, KIFAP3, AP1S2, LILRB1, NAPEPLD, CXXC1, SEMA7A, EI24, RSAD2, USPL1, PDE3B, EXOC8, RPS7, PAX8, BAX, DYNLL2, FGD5, GRIN3A, H3C14, CST11, MTMR6, ARX, APP, KCNG1, SNX3, CDK5RAP2, ALG10B, THY1, SPINK1, DUSP7, TRIB3, GPX1, CTR9, FZD6, DPY19L4, LSM10, INHA, CROT, FSCN1, IFT122, WNT9A, PDHB, TNPO2, GRB2, MAPRE1, ABL1, IL4, WNK1, CHEK2, TSPAN17, SLC8A1, PLXNA4, MID1, S100A16, KCNT2, SEC24D, POLR2G, NUBP2, GSK3B, ADAMTS7, KPNA3, UNC13C, HLA-DRB5, EREG, PATL1, LCE2A, VAV1, CERS6, SMARCA4, H2AC25, GLRX, ADD1, PSMA7, ASPM, CDH2, REST, CIDEA, RAG1, ADM, SATB2, SDHA, ATP6V0B, CDK11B, RENBP, MASTL, PCDH11Y, SRRM1, HELT, MAP1LC3B, RICTOR, MAD1L1, PRKCE, RAD50, SEMA4C, ADRA2C, ID1, RDX, CDK5R1, IL1RAPL1, H2AC20, SOX17, CHMP1B, CP, NLRP10, FSHB, CASP2, OPN1LW, GUCY2F, CAP1, BCL6B, IRAK1, OR8K5, POLR2K, MCCC2, VEGFA, TRIM9, ITIH5, ULK2, SLC9A9, AUTS2, IL6ST, CCNB1, BGLAP, SLC30A8, B3GNT5, BCAN, WNT7A, TACR2, ZNF385A, TMOD1, PTGER3, PTP4A3, GCG, ACOT9, NRXN1, PSMD11, EXOC7, CHMP7, RFTN2, HTR3B, PRKACA, CAMSAP3, ASS1, RRAGA, SLC6A20, BMP2, SEMA3A, PAK2, NKRF, PICK1, CYLD, TRPM5, DNAH14, RIPPLY3, ISG20, CSGALNACT1, PRPF19, GABBR2, S100A7, PTGS2, PELO, MYL11, MAPK3, IGF1, NKX2-2, KCNIP2, L1CAM, COL9A3, CPA4, CAMK2D, PML, TRPM4, NFKBIB, ANG, MYOF, TGFA, CSPG4, ZBTB38, DRD3, USH1G, NFATC3, HNRNPD, LY9, WNT4, CMPK2, TBXA2R, DGAT2, SOST, EPHA8, FERMT3, TRMO, AGK, CCND1, TRPV4, PIK3CG, LAT, FIG4, MAPK12, MKNK1, NECTIN1, EXOC6, TRIM24, RERGL, PRG3, TBL1X, TRAPPC3L, DPYSL3, MAN2A1, INHBB, ISCA2, RPS6KA6, CABP1, CACNA1A, FHL1, GATA4, CXCL12, CAMK2B, PTAFR, SCN4B, GPR174, LPIN3, QDPR, RPS26, BIRC2, MIDN, INS, EDNRA, NSMF, INPP5D, CLU, HAUS1, NUP54, CCKBR, MFRP, TCEAL7, SNN, ADAMTS9, FBP1, GSN, IGFBP1, F2R, C1QTNF2, SLC4A3, EIF2S3, CHRNA3, DOP1B, LOC102724197, PRXL2B, HM13, PRKCG, ECM2, ACP2, IFI16, TCF3, APOE, OR1N2, FGFR1, SEMA6B, SYTL2, DYNLL1, SLC22A3, RHOU, HES1, SKI, CFAP46, BBOX1, PSMD5, RPL38, GABRB2, UQCC2, MTMR4, MTRR, OR10H5, ALKBH5, STK3, TNFRSF10B, ABAT, LTA4H, TRIM38, NPR2, CDC5L, CCDC88B, RAB21, TRIM40, GALR2, FZD3, VGLL2, B3GAT3, SLC25A42, CPT1A, LAP3, GPR143, RNF217, PON1, GAS2L1, AK5, FMO5, IFNA5, SFR1, AFG3L2, CASK, HCAR1, PTPRF, DNAJA3, ERBB2, PPARA, BRS3, TRA2A, CKAP4, MYOCD, FGFR3, CCR2, EXOSC10, NEK6, TMPRSS6, RILP, ELF4, ARSB, CLSPN, GRAP, NLRC4, ENTPD1, HLA-DRB4, RORC, PCCB, POLR3B, PCGF6, SH3BP4, F2, NRP1, TTN, NFIC, VASH1, PARM1, KRAS, NFKB1, IRF8, PPIL3, PANK2, CIRBP, ANKRD27, HAUS3, CCL4L2, HBB, CACNB3, MRPS24, DSC2, CD300A, CNTN4, F2RL2, AP5M1, GJC1, HRH1, FURIN, CCL18, QSOX1, PCYOX1, BTN2A2, EVX1, PTPA, KIF22, FOXO1, ING5, CDK1, FOLR1, PLA2G7, RFTN1, IFNL1, SERPINB6, CTSB, MUSK, RAB11A, NEDD4, SUV39H2, LRRN1, CD27, KIAA0319, TRIM35, HSP90AA1, FBXW11, C4B, CTSF, RSPO1, NDUFV1, SPATA6, TIPRL, APC2, OR56A5, MRTO4, SNAP91, NUP93, HOPX, BID, MAP2K4, RASGEF1B, RP1, VEGFB, OSR1, CEP295, PHACTR2, HEYL, ARG2, ACER1, KRT39, RGS4, ALG11, CPNE1, IFT54, PPIP5K1, CERS3, SLC37A2, HMX2, TRAF6, MCTS1, BRCA2, ZNF16, H4C15, EHF, UHRF2, PAX2, CYBA, SNX5, SFRP1, MMP15, SLC6A9, HCRTR1, IRS1, SLC46A1, HNRNPA0, EIF5A2, AQP1, CADM1, PINK1, TGFB1, DUSP1, ASCL1, ANP32B, DLL4, MYH6, LTK, NOS3, NDUFA11, TAL1, TLR9, RIN3, CAST, RFX6, ECT2, ATP2B3, MYL6B, LCMT1, MADCAM1, RPLP0, CAV3, RHOB, GATA2, CSNK1G3, NR2F6, EPDR1, LAMA2, DAB2IP, TRMT5, FGA, TBC1D8, IL1B, CCN2, SLC17A6, DAG1, RARB, TTK, PHLPP1, MCM7, HSPA8, MCHR2, ANAPC2, STK11, SEZ6, RIGI, SMN2, CLTB, RAB3A, DGCR8, CRP, TAGLN, IL2RA, BAK1, IL6R, OR2T11, PSEN1, ESR2, ATXN7, RANGAP1, CIC, RAB11B, KIF2C, TNFRSF12A, DLG1, PPP1CC, AP1S1, TNFRSF11A, PAM, NCKAP5L, UBE2D1, CALCA, TIMM13, GRIK2, CYP27B1, ABCG5, SNAP29, ACD, PDYN, BPY2, EPHB3, NGEF, LEF1, GBE1, SYMPK, ALAD, KCNJ6, RPS4X, ERP29, CDKL5, RPL14, SCN1B, GCA, MAT1A, SECTM1, ZPR1, IGL, HOXA5, TC2N, RARA, RASAL3, VANGL2, CYP4F3, DOCK1, CBFA2T2, S100A12, TRIM25, SNW1, RNF222, ATP2B4, APOM, FBN2, MLH1, PSMF1, EPB42, PTGES3, ELMOD1, PRLR, DNMT3B, XCL2, CLCN6, HDAC3, CDK5, EZH2, SPMAP2, OR2AP1, PDCL, NT5C1A, TEP1, ACTB, UBE2D3, SPAG17, ARHGEF1, PSMC5, CAD, NPFF, FGF20, SIRT1, SERPIND1, VAMP7, DUX4, RPS6KA4, OR8U1, HCN4, SCN3B, TYMP, XCR1, TAOK1, MGST2, OTC, ANAPC11, ITPR3, TIMM8B, IREB2, EBF3, FGF13, KIF1A, SLF2, KIF23, PAICS, VIM, CDH13, RAN, P2RY11, MERTK, C1QBP, EIF4EBP1, TUB, SERPINB3, CPSF3, SLC27A4, ATP8B4, OVOL1, KNTC1, HAPLN1, CTNNA1, RBM4B, SLC22A11, SLC37A1, PDGFA, PIP5K1C, UTP20, SEMA3C, SHC1, CX3CL1, RPS17, RIPK1, HOXB6, NFIX, E2F1, MCF2L, MATN1, OR1L6, RTN4, KDM1A, MAPK14, S100B, SP3, SHTN1, ZNF746, IVD, MMP7, NELFB, LPCAT1, HMGB1, SMAD1, NLRP2B, HSPA5, OTUB1
Column: pone.0200003.s006.txt--Unnamed_188

Genes (832): PYCARD, SSR2, IL19, VCX3A, TLR9, TJP2, CCT4, NUP107, CNTN4, RSAD2, KCNB2, PLAU, WWTR1, VAMP1, ITGA5, C3, TIMP1, TUBA8, SAV1, KAT8, SOCS3, ARID5B, CD151, FLT3, ADAM9, LIPE, NASP, MAP3K7, NTRK1, OR51Q1, WIPF1, VANGL2, F2RL3, RHOA, MAPK8, ACADS, KRT83, LTF, HIC1, SCN5A, MNDA, ADIPOR2, UBE2E1, NKX6-1, TUBA3E, HIPK4, YWHAZ, SAFB, TLN1, PISD, ATN1, FER, SPAG1, SCYL1, POP1, PTGFR, UQCRB, LRRC4, SREBF1, PRDM1, SOX10, LMTK3, CCDC120, ADCY3, SLC3A1, CACNA1C, PLA2G4A, NSL1, CSF1, DPY19L4, NCF2, NRCAM, CLDN3, AKT1, HPN, EDN2, P2RY6, SLC22A2, INPP5D, NRP1, TAF2, WNT11, PRKCA, PSMD12, KCNE2, DUS3L, PDE5A, USP9X, SLC8A2, KRT2, TLL2, ZNRF1, PITX2, WFDC3, PTH, CPEB1, TMEM165, PAIP2, EN1, SIVA1, ADCY1, SH3GL2, VDR, RTN4RL2, TBX18, NPY, KRTAP4-1, ERCC1, ARHGEF12, WNT6, KAT2A, RAB1A, IRS1, ATP6V0A2, GHRL, RNF34, CD2, CIDEA, CPNE1, CTSG, G6PC2, ITGA6, PPARGC1A, ITGB2, ETV3L, RUVBL1, TNFSF10, PCDHB3, SOX9, PROP1, PIK3R2, MMP9, MICB, RALB, CYFIP1, PRTN3, SHANK3, PDIA5, PKN1, TRIM32, CPT2, FGF10, MRPS21, TM6SF1, XDH, USP27X, TFRC, CDC42BPG, NCAPD3, MASTL, HDAC6, SRF, GPD2, RBPJ, EPHA7, CSK, PRDX1, PIGU, CPSF3, BCL2L11, UBE2D1, ATP5F1A, SPHK1, OSR1, MTHFD2L, NPFFR2, PIGA, OR5D16, SOCS7, SLC39A4, XPO1, C2CD4A, ATP1A2, PPM1E, NAA38, CABLES2, CCSAP, ADA, ROM1, SOD1, ALMS1, PKD1, CRP, STAB2, INSM1, ATP6V1H, TKT, MRPL52, ADAMTS12, GPLD1, LPAR1, VPS52, LCAT, PSMB9, GATA2, ATP6V0E2, LGALS9, MEX3C, CA12, UBASH3B, FUT3, TBX2, NLRP1, ACTRT1, FOXC1, HSP90AA1, ZNF639, TBC1D5, KCNF1, PTGER3, MS4A2, RBM14, HABP4, BIRC2, JUP, PRLR, OR4C16, RPS6KA5, UHMK1, RASGRP2, CALD1, RAET1G, CD59, MAPRE1, DIAPH2, CNTRL, WNT7A, SLC17A7, CHST2, JAG2, STXBP1, VAPB, IL33, MCM7, SAA1, WNT1, ACTN2, KCNJ8, PDGFC, NLRP12, CDC16, FGB, KAT2B, TBCA, THSD7A, SCN4B, CYP26B1, MAOB, WNT3A, NKX3-1, IPO8, NOD2, HTRA2, EIF3B, SERPINA1, GCLC, DDC, PSMC2, STIM1, CATSPER4, APCS, HTRA3, RAB11A, ISCA2, NDFIP1, DGAT2L6, FHOD1, CEP162, POGLUT1, EPHB1, NR1H2, ASPDH, DNAJC2, MTM1, WDR97, AURKA, SLCO3A1, SNX27, E2F1, ADCY2, SLC10A2, MAN1A2, SBDS, SLC7A10, CRK, GTF2F1, KCNA2, PSG2, YWHAB, CDS2, VAMP7, GABRA5, FBXO31, ITGB1, SPAG9, LTA4H, BCHE, PRDM16, GRIK4, DPYSL2, KIF3A, EIF2B4, PRKCB, UTP3, SIX5, LGI3, PDILT, CCR3, HNF4A, ATP7A, ARTN, FOXO3, ADAMTS13, TMEM123, TRPM4, WBP2, FOSB, SIRT7, OR5D14, IL17RA, RHBDF2, UBE2D2, SMC3, PPP3CA, TOMM6, FBXO6, ATP5ME, KIF14, BMAL2, RAP1GAP, PRKCH, ZNF189, SMARCC2, BMP7, USP32, PLA2G3, KLRC3, UBN1, FGF23, SLC23A1, RORA, KDM6A, ADPGK, PRSS27, ARHGAP8, MRPS30, L3MBTL1, SMAP1, IHH, NR1D1, CTSF, FURIN, TFCP2L1, UBE2N, MYLK, PGK2, RGP1, CNOT1, SLC44A4, PLD6, SYT11, SLC9A6, CARTPT, PTPN11, APEX1, GTF2H4, NCSTN, PRKAA2, SPINK14, SRSF11, HCAR3, IRX5, BMP4, KRT33A, HAVCR1, BBS12, FOXE3, GALNT18, MYOF, RPL13, KIF18B, SNAI1, CDC42, SPRY2, SLC1A5, REPIN1, NNMT, KLHL23, TMEM107, GABARAPL1, PYDC2, SIX2, RPLP1, P2RX2, TNFSF11, GCSH, ITPR1, STX1A, PTGS2, POU4F3, BRIP1, HOXC13, GRK4, CHRNA6, EPO, IL31RA, PRKAR2A, NPC1, REST, ZNF735, STX11, RPL3L, SEC61B, PUM1, SPATA25, CLDN9, RNF19A, PSME2, RPS15, STIMATE, CDC20, POLG2, TRIM26, PYY, SLC26A6, LIPG, LAMP1, FAAP20, DMRTA2, DNAAF3, CNTF, CRADD, NELFA, SDC4, FOXO4, TIMM50, ENAH, FYN, KCNK10, BAD, TGFBI, CDH3, PIP5K1C, VAV3, DMC1, BACE2, MTHFD1, CACNA1B, MAGI2, HPCA, CACNG7, LIMA1, SLC25A16, USP17L2, APPL1, ASXL1, TSPOAP1, GSTP1, C8orf44-SGK3, DSCAM, ANAPC4, TRPC6, CEBPA, DRAXIN, PAM, PINK1, HACL1, BAIAP2L2, TGFA, ASF1A, GALR1, MRPS5, SIX1, TCF7L2, PELI1, ARNT2, RGS9BP, NTRK2, LRWD1, ANKS1A, CNOT9, VPS39, F2RL1, SYTL4, PLCG1, OR1N1, SERPINF2, GUK1, C1RL, MTOR, MUSTN1, TRIP13, AKR1B10, ADAMTS6, GRB2, GRIN2D, PTCH1, CSF2, MRPS10, RAPGEF3, PPP1R15B, IRAG1, MX1, NPEPPS, SEC31A, RELA, CKAP5, APOL2, MAPK1, LHX1, HNF1B, P2RX7, ATP5IF1, ARHGAP35, NCOR2, FAIM2, CPEB2, RPS26, SLC2A5, LILRB1, EPAS1, TNPO1, TFIP11, DDX21, SLC30A1, CFH, C5AR1, PSMF1, FASLG, AMBRA1, CTDSPL2, PADI2, CREB3, NTSR1, JAG1, NR4A3, CEACAM4, NUP62, DLX3, GFPT2, IST1, CSNK2A1, ACMSD, RGR, PLEK, ACTR8, LASP1, WTIP, PYGO1, AHCY, MGAT4B, PRDM14, LCP1, FZD1, OR5M1, KIAA1958, FOXN4, C2orf42, KCNN2, MC3R, PSMB3, MECOM, NUP62CL, PARK7, ELOB, SYT17, BUB1, GIPR, KCNJ18, TRPA1, CAMK2B, SLC8A3, SLC6A2, CALR, FN1, TTC7A, WDR81, OR5T2, TLR3, EBAG9, CRYM, LCMT1, BCAS3, NLRP3, PPARG, NAT16, PDZRN4, SFRP2, CFAP74, DMRT1, MARK2, GORASP1, NDC80, MIF, CHST3, IRAK2, NR0B1, CLEC4E, KCNAB2, AMD1, PJA2, PAX6, ILK, SCN1B, PTPN4, CTNND2, ARHGAP24, CCR2, CLEC9A, UGDH, PDGFB, PRKACB, IL7, SAMHD1, STXBP4, RAD21, PLXNB3, CTDSP1, RPS18, CASR, AP1M1, KLB, MED1, ERBIN, PTPRJ, HOXD13, ARAP1, AKAP4, CCR1, ANGPT2, GRM7, ZBTB1, M1AP, TUB, HMOX1, EML5, RPS27A, TRIM35, ITGAV, DAXX, BRSK2, ETS1, SLC22A12, BAX, TOP3A, NOTO, JAK2, ALPL, MLST8, MTNR1A, CD86, ARRB1, CLP1, SAC3D1, CCL24, CYCS, ITGA2B, NXN, KLKB1, ATP5F1C, EMP2, SMS, EHD3, MAPK3, NGEF, CNOT7, FGD3, MYO1C, FADD, PSMD11, IGF2, CC2D1A, HLA-DRA, GPAM, UQCR10, PTPRD, PANX1, SLC34A1, CBX8, IFT52, UGT8, POLB, EFNA5, SYTL2, APC2, TSC1, INTS13, H2AZ1, MVB12A, SFR1, PRKG1, ANKS1B, ABCA2, CRY1, NTN1, POU3F3, NAXD, INSIG1, AP3M2, SRC, DPM3, CST3, DAZ3, MRI1, LAMB2, CYP4F3, OR5M8, CHRM1, GGT5, KIF7, KCNG1, TFAP2B, NUMB, B3GNT5, OPRD1, PAX7, LSM10, GSTO1, GATA6, GPX1, SCN11A, HLA-DQA1, SSPN, ZMPSTE24, CRH, MSMO1, PDX1, CSF2RA, SLC44A3, PDPK1, VEZF1, ATXN1L, PENK, UFC1, TMCO1, SLIT1, GNAS, TP73, TNNI1, SNX17, IKBKE, RP1L1, B3GALT5, GRM2, SMURF2, SLC2A9, NTS, ULK3, HUWE1, SLX4, MKI67, ARHGAP45, PCSK7, MYO7A, AVL9, USP33, SNX2, OGDHL, RPS6, PRIM1, TMEM132D, CHDH, LZTS1, DBH, VPS16, SYK, NMT1, DRD4, RAD51, PPP2CA, DYNLRB1, RAB8A, SLC26A9, ZNF431, MUC1, TYMS, GXYLT2, SMAD3, MIEF1, ARG1, KCNJ11, AGTRAP, TRIM28, ABHD12, TSPY8, PSMC1, CILK1, KLC2, TPCN2, TRAF6, UBE2S, ARHGDIB, ZNHIT6, NIF3L1, RACK1, SLC6A1, TEAD4, CHMP5, ATP6V0E1, APLP1, TONSL, PAX5, ELAVL2, FZD5, SYT16, GDNF, F10, IFT81, NR1H3, IL23A, SPEN, SORD, RNF14, SMAD9, FLRT2, ZNF658, FLRT3, CIITA, PEX11G, KMT5B, SYNDIG1, BARD1, FKBP1B, EPHA2, EP300, PROM2, BUD23, PECAM1, RPRM, FGG, MOS, GFI1
Column: pone.0200003.s006.txt--Unnamed_189

Paper: PMC6049916 (part 63 of 145)
